Paper: PMC11889135
Source: Rummagene, which extracts columns of genes from supplementary tables. Genes are given as human symbols even where the study used another organism, and not in the table's order.

Column: 41525_2025_473_MOESM2_ESM.xlsx-Sheet1-Gene
Genes (84): ABCA4, ABHD12, ADAM9, ADGRV1, AGBL5, AIPL1, ALMS1, BBS1, BBS12, BBS4, BBS5, BBS7, BEST1, C1QTNF5, CAPN5, CDH23, CDH3, CDHR1, CEP78, CERKL, CFAP410, CHM, CLN3, CNGA1, CNGA3, CNGB1, CNGB3, CRB1, CRX, CYP4V2, DRAM2, EYS, FAM161A, GNAT2, GUCY2D, HGSNAT, HK1, IFT81, IMPDH1, IMPG1, IMPG2, IQCB1, KCNV2, KIF11, LCA5, LRAT, MAK, MERTK, MFSD8, MKKS, MYO7A, NBAS, NMNAT1, NPHP1, NR2E3, NRL, PCARE, PDE6B, PDE6C, POMGNT1, PRCD, PROM1, PRPF31, PRPF8, PRPH2, RBP3, RD3, RDH12, REEP6, RP1, RP1L1, RP2, RPE65, RPGR, RPGRIP1, SCAPER, SCLT1, SPATA7, TMEM126A, TOPORS, TTC8, TTLL5, TULP1, USH2A

Column: 41525_2025_473_MOESM3_ESM.xlsx-Sheet1-Gene
Genes (11): ABCA4, CDH3, CDHR1, CHM, CNGA1, EYS, GCLM, NMNAT1, NPHP1, RBP7, RD3

Column: 41525_2025_473_MOESM5_ESM.xlsx-Sheet1-Gene
Genes (70): ABCA4, ADAM9, AGBL5, AIPL1, ALMS1, AMELX, BBS1, BBS4, BBS5, BBS7, BEST1, C1QTNF5, CAPN5, CDHR1, CEP78, CERKL, CFAP410, CLN3, CNGA1, CNGA3, CNGB1, CNGB3, CRB1, CRX, CYP4V2, DRAM2, EYS, FAM161A, GNAT2, GUCY2D, IFT81, IMPDH1, IMPG1, IMPG2, IQCB1, KCNV2, LCA5, LRAT, MERTK, MFSD8, MKKS, NBAS, NMNAT1, NR2E3, NRL, PCARE, PDE6B, PDE6C, POMGNT1, PRCD, PROM1, PRPF31, PRPF8, PRPH2, RBP3, RDH12, RP1, RP1L1, RP2, RPE65, RPGR, RPGRIP1, SCAPER, SPATA7, TMEM126A, TOPORS, TTC8, TTLL5, TULP1, USH2A
